Gene lists read by software from the paper's tables and supplementary files (Rummagene). Names were converted to human gene symbols, whatever the organism studied; row order is not kept.

Genes (1353): FTH1, FLRT2, LSM5, TPX2, CARHSP1, GNAS, FPR1, NTPCR, CD74, ILF2, TMEM50B, RGS2, ZRANB2, BASP1, P4HB, PCNA, MT-CO2, ESD, SOX4, SLC5A6, IFT57, TAGLN3, FCGR3A, RPS27L, PSMB5, CLIC6, CDH11, PPIA, GPX4, LYRM4, TCEAL4, PA2G4, GPC6, RAN, SRSF2, HMOX1, SLC1A3, GUK1, PTMS, TMEM98, UBB, APLP2, MT-ND4L, SYT4, RPS7, NSG1, TMED10, SNRPE, SMARCA1, ZIC1, MDH2, RIIAD1, PEG3, H2AX, CD14, ATP5MK, EIF1AX, PFN2, PAX6, POLR2L, ATP5PO, COL18A1, CFL2, SCG3, MYL12A, PPP2CB, PCBP1, MLF1, TMSB10, COX17, DYNLT2B, HBZ, RTN1, MLLT11, ACTR10, GANAB, PCBP2, BTG3, ALAS2, RTN3, ZCRB1, ECHDC1, LRPPRC, NDUFA2, PSMA3, EEF2, ATP5F1E, TTC3, ZNF22, EMP3, KIF23, RBBP4, CREG1, HP1BP3, C19orf53, LBR, CNBP, PTPRN2, RNASEH2B, TPD52L1, GNG2, OLFML3, SSR3, CIRSR, KIF2C, FAT1, NDUFAF4, ECRG4, BIRC5, TALDO1, PLTP, AKT3, EXOSC8, MRPS6, ZFP36L1, RPLP1, DDX1, RAD21, CLDN1, RPS14, ACAT2, RPL3, PGAP1, MCM7, CFAP276, GNG3, CFAP90, PSAP, ABHD2, TUSC3, ARMC1, ATP5PD, NDUFB3, RACK1, MNS1, ACTR1A, NUDC, DEK, GON7, MYL12B, CANX, MAP4K4, SSR1, MRPL51, MCTS1, VDAC1, TMEM59, DNAJB1, EIF3F, MT1F, RPL22L1, CNTNAP2, RPL18, DRAM2, RNF7, SLC20A2, UQCC2, FOLR1, NUDCD2, MPC2, AURKB, CNN3, CD81, LARP7, CETN3, AHNAK, MICOS10, FBN1, HBA2, ENO1, RGS10, TMEM147, YWHAE, DYNLRB2, S100A6, LAMB1, MZT2A, ARL3, ATP1A2, WSB1, GSTA4, ZIC2, CLNS1A, BUB1B, IGFBP4, NPC2, KIF5B, TMPO, RHOA, CBX5, XPO1, CYP1B1, SLC39A12, PPIB, RPL5, TPM2, RPSA, RPAIN, SLC5A3, RGS16, DDX5, ERGIC3, DDX17, CNPY2, PTN, NRCAM, DTD1, MACROH2A1, NDUFB7, GLT8D2, ZFP36L2, SEC11A, CYCS, SLC6A15, TPBG, WNK1, HMGN5, NPHP1, ENY2, AAMDC, HMGCS1, SERINC1, A2M, RPS24, UQCRHL, NOP10, SLIRP, ITM2B, RAB3GAP2, BEX1, HMGN2, BCAS2, APP, CDO1, KCTD12, PRKAR1A, RARRES2, LMBRD1, NREP, FCER1G, CIRBP, DRC8, PGRMC1, NOP58, FOXC1, DCTN3, NDUFB11, DAB2, ZFP36, UCHL1, PRDX3, SPA17, ATP5F1A, CBX3, CALD1, EMC2, SULT1E1, CDK1, CRIP2, HNRNPH3, DRC9, CAP1, CIAO2A, NUDT4, TCEAL7, EIF4G2, FECH, TCP1, PRCP, SLC4A2, IFI16, ARLN, HSPA1B, LRPAP1, SREK1IP1, IDH1, PARPBP, KIF22, MESD, MEA1, COPE, BUB3, QKI, SOD1, FGFR2, TSPAN7, CFAP95, APOC1, LAPTM4A, PSENEN, CSF1R, IGF2, PSME1, CSRP2, ZNF146, MEF2C, COL11A1, GAP43, ABAT, FRG1, CCL3L3, IFT25, DRAP1, MIEN1, LGMN, TUBB, LZTFL1, PLAC9, YAP1, TZMP1, PRPS1, SEC61B, MKI67, DNAJC19, VMP1, GSTM3, SMC3, BGN, IVNS1ABP, BZW2, TROAP, ECT2, TSTD1, TM9SF2, TYMS, SUCLG1, HMBS, HNRNPF, DPM1, SLC4A1, PIERCE1, CCL4, CD164, EEF1D, CFAP36, MRPL14, HNRNPA0, HBG1, NID2, BUB1, SMIM14, SEC11C, ANAPC16, HES1, DCXR, AP3S1, VIM, CENPN, SLC25A39, ARPC2, ATRAID, ABI2, XRCC5, S100A11, SPAG6, LIFR, ANAPC15, CST3, KPNA2, RPS19, RGS1, KCNJ13, COL1A2, CCNH, SCOC, HAUS1, TMBIM6, CFAP52, ATP5MG, KGD4, RTKN2, SNRPG, NFIB, FAM162A, SRGN, HSP90AA1, EGR1, CD99, RPL14, LSM3, CISD2, CKAP2L, ACTG1, ATP6V0B, PPIC, SNCA, NT5DC1, GYPC, DLGAP5, SLC3A2, FDFT1, COMT, TMEM117, TIMP3, FOLR2, LDHB, C5orf15, PIN4, SDCBP, COPS8, NDUFB9, LHX2, SMIM30, MGST2, RCN2, AHSA1, ZNHIT1, RNASE1, MT-ATP6, RPL36, HDAC2, ABRACL, CENPW, CYBB, TSPAN6, HNRNPA2B1, PPP1R17, YWHAB, RBM47, RPL23A, MDK, MT-CO1, COMMD8, SMC4, CCDC34, TUBA1A, NICOL1, FABP7, TNFAIP8, PRDX2, MORF4L1, SRSF7, ACYP1, RNASEH2A, ANP32B, CX3CR1, MAF, LAMA2, ITGB5, DKK3, NR2F1, TIMP1, HMGN1, S100A8, PDCD10, CNIH4, SPTBN1, ITGB3BP, CTSL, UQCRFS1, PCLAF, TCEAL9, CCNA2, MGST3, JPT1, DNAH12, ELOC, SRSF3, SMIM7, ABRAXAS1, PCBD1, CNIH1, C11orf58, KIDINS220, ALCAM, HDDC2, NUDT3, SPAG8, YWHAG, NSG2, AURKA, PRDX5, NDUFB1, BSG, FNBP1L, SPC25, SGK1, PRXL2A, SMIM26, OTX2, LDHA, HBB, GPI, ATP5MC3, CCT8, ATP11C, C1orf54, HSP90B1, FKBP1A, TBCB, KNSTRN, DCLK1, CCL2, TAC1, MS4A7, S100A4, AP2S1, SCCPDH, DDX3X, PTGES3, BPI, TMED9, NPM1, TMCO1, PRC1, CKAP2, RPS3, COL4A5, CALM3, CLDN5, CTSC, NUCB2, SH3BGRL, LRP1, MYDGF, KIF18A, SNRPC, GET1, ISCU, NCAM1, PMP22, PDIA3, MRPS33, IFITM1, ITM2C, H1-0, CRABP1, CCL4L2, STMP1, PTOV1, HNRNPA3, SLC22A17, RBM8A, TTK, EPHA7, ATP5MC1, MZT2B, PPIG, SH3BGRL3, ARL6IP5, MAGED2, HACD3, TCTN1, CXADR, ASRGL1, ALDH7A1, RHEB, FOSB, TPM1, RPL10A, RAMP2, HBG2, MIF, RPLP0, ANP32A, TAGLN2, SLC25A37, ABHD14A, WLS, IFI27L2, FKBP2, MT1E, BNIP3L, RAB11A, SPCS1, BOLA3, XRCC6, BRD8, RRM1, IDI1, GGCT, ADD3, CFAP144, TXNIP, NUSAP1, ZMYND10, NDUFB2, RPN2, TUBA1B, NEUROD6, DDX18, TMSB15A, RNF5, CTSD, SPMIP6, MT-ND4, KDELR2, BRK1, GINS2, TUBB2A, LMAN2, SRSF1, FRZB, CMC1, CAPZB, RUVBL2, ADGRA2, KARS1, DYNC2LI1, TMEM106C, PSMD10, TBR1, FCGRT, CKS1B, FUBP1, DYNLT1, ITM2A, FXYD6, DMAC1, C1QA, ITGAE, HMGA1, EWSR1, RSRC2, CLU, ANP32E, CALM2, MORN2, PRR11, SAT2, MRLN, TPM4, ILF3, PSMC3, MARCKS, APMAP, FUCA2, GMFG, COL5A1, MSX1, CFL1, FAM81B, REEP5, ARL6IP1, NUDT5, ERH, SLC30A9, RPP30, SDHD, CCDC146, GGH, HSPD1, TUBA1C, ATP5F1C, SERBP1, SLC13A4, TMEM205, ZNHIT3, SKA2, S100A9, SPATS2L, OLA1, SSB, COX4I1, VSIG4, DBI, AIF1, VCAN, PRDX6, TXNDC12, TSC22D1, MEST, HNRNPR, ACAT1, FKBP7, NID1, HEMGN, CTBS, IFT22, GMNN, CALU, MAP2, C6orf118, OSTC, GJA1, DSTN, HBE1, STMN1, CP, FABP5, LGI1, MGP, SELENOW, RIDA, TSPAN13, COX8A, MRPL57, ARMC3, SLC25A6, NDUFB5, HNRNPH1, SPARC, POU3F3, CRMP1, CYB5A, SYT1, CIMAP3, SLC25A3, SVBP, TXNDC17, NME5, COX6B1, GPR34, NAE1, NDUFB10, CA14, TOP1, CFAP126, SNRPB2, HAT1, MYL6, PKM, CDCA3, CKB, LRRC17, APOE, C1QB, CD200, CBY1, ANXA1, NASP, ATOX1, CLTC, SERF2, PFDN5, SCG5, MYEF2, SNRPD3, FBLN1, PLD3, PSMG2, EIF4A2, CACYBP, ELAVL4, TYROBP, IMPDH2, ACTB, CD59, TPT1, PDIA6, SMIM19, FSTL1, MSMO1, TPPP3, HSPA1A, H2BC9, PGD, LMNB1, P2RY13, SERPINH1, UQCRH, C22orf15, GAPDH, TSPAN3, CLIC4, MAP9, TCEAL8, NDC80, KRT10, RSPH9, B2M, PBK, RSL24D1, UBE2S, ANAPC11, SLC4A5, VPS28, ARPC5, UROD, ACO2, CSTB, ANXA2, SLC35F5, NRN1, SMDT1, TOP2A, HNRNPC, VAMP2, RAC1, SLC9D1, YWHAZ, TMEM123, UBE2E3, SNX3, TREM2, NDUFC1, HMGB3, TUBB2B, BEX4, PDLIM5, PSMA4, NAA20, ROMO1, CIMIP1, GNG5, SERP1, GRSF1, SDC2, COL6A3, ELOB, EEF1A1, DYNC1I2, RANBP1, GSTP1, IGFBP7, CALM1, STOML3, TMEM256, SYNCRIP, EEF1B2, TCF7L2, CCNB1, ATP5IF1, EFHC1, SGO2, CRABP2, ISLR, NFYB, DCTN2, SGO1, GPX8, TIMM10, DNER, NUDT1, CENPU, RPL36A, ATP6V1F, NDUFS5, SRSF5, CFAP300, IGFBP2, SNRPN, NFIA, CHID1, CIAO2B, IFI27L1, ATP6AP2, UBE2C, SEZ6L2, NUCLEOLIN, TMSB4X, CALR, PFDN2, SPARCL1, VAT1L, ITGB1BP1, RPS27A, HSPB1, COL6A1, TMEM167A, CITED2, MLLT1, NDUFA6, H1-10, SMIM8, PSMB7, H2AZ2, GPM6A, FBN2, UCP2, MARCKSL1, RACGAP1, COX6C, FAM229B, CAMTA1, HBA1, GTF2H5, PLGRKT, PCP4, DNPH1, LRRIQ1, HLA-DRA, BTG1, PAFAH1B1, SOX2, IFITM2, CKAP5, PNKD, DCN, SERPING1, COPB2, CTNNA1, SCP2, DAZAP2, NARS1, LUM, SFRP1, DEPDC1B, TOMM20, PCOLCE, COL4A2, ROPN1L, UQCR11, CAPSL, CD36, DUSP1, PRAF2, TM2D1, CDH2, PSME2, RPS15, PLK1, TRPM3, PAIP2, ANXA5, APOD, RPL41, S100A10, FZD8, NDUFA5, FZD3, EIF4B, PDPN, DYNLL1, PFN1, CENPF, C12orf57, NDUFB4, ERP29, PRMT1, DPCD, PXDN, PTPRZ1, BLVRB, GLO1, GRAMD2B, AKR7A2, YBX1, SERPINF1, MTRES1, CIMIP2B, MPC1, P2RY12, PHF5A, SEC13, DNAJB6, PAFAH1B3, SVIL, ACTL6A, KIF9, SLC7A8, LSM4, TEX9, NDUFB8, RBP1, ACTR2, UBE2I, SRI, NME1, LST1, TPP1, HSPH1, CKS2, CTNNB1, MT-ND3, TMEM14B, HIGD2A, AHSP, RPL9, STMN2, CLTA, CTSB, POLR2B, NR2F2, NUF2, HLA-B, TMEM14A, IFNGR1, KIAA0232, TMEM68, ALOX5AP, BCL11A, BANF1, ARHGDIB, NHP2, MT-ND5, MORN5, ATP2C1, TEKT1, NEUROD1, GNG11, NUMA1, TUBB4B, POLR2I, TXN, UBC, PIH1D1, DUT, HSPE1, ASPN, BTBD3, RUFY3, TRMT112, POLR1D, NUCKS1, PNRC2, NDUFAF3, PEBP1, BDH2, DYNLRB1, OGN, NDUFS1, KDELR1, H3-3A, CA2, NDUFA1, RPS17, DCAF7, EVL, CDK4, LSM8, ST13, DPM3, VTA1, DDAH2, TMED2, GTSE1, B9D1, IGFBP5, TMT1A, ARL1, HMGN3, HSPA8, TMEM88, PRDX4, ASAH1, CTSS, MAP1LC3B, OST4, TMEM230, HNRNPD, ARL4A, RPL7, CHCHD7, CTHRC1, HPGDS, CYSTM1, CCT4, EIF3K, CD46, SULF1, DPYSL3, MT-ND2, CDC42, MSI2, RPS6, SLC2A1, RTN4, SNRPF, RBMX, HTR2C, IFTAP, MAGED1, SLC25A5, RPS12, CD53, JUN, ZFYVE16, FXR1, AUTS2, NAP1L1, RRM2, PHPT1, CETN2, FEZ1, TMEM14C, TMEM9, SLC7A6, ZNF428, MT2A, HMGB2, DMKN, PPIH, COA1, MKKS, DHX30, MAGOH, HMGB1, LAMTOR4, TCTN3, CTSK, C11orf97, PAICS, SRSF10, COL4A1, GSTK1, THOC7, FAM216B, CLIC1, MYCBP, IMMP1L, NELL2, CDKN1B, SPTSSA, UBXN4, RPS3A, PCMT1, NDUFA3, NAA38, NEUROD2, BEX2, PRSS12, RPA3, COX7A2, CCNB2, SOX11, GABARAPL2, SRSF9, SFPQ, COLEC12, VPS35, SIVA1, MZT1, EMX2, FLNB, MRPL47, NQO1, SPAG16, PSRC1, CDKN3, ANXA6, CD63, ETFB, ATP6V1G1, PPP2R5C, HSBP1, HNRNPA1, MT-CO3, CLDN11, MICOS13, RFC4, LSM6, PPA1, LYPLA2, OTUB1, RBFOX2, CCDC80, MDH1, STMN4, TMBIM4, ATP6V0E1, SELENOP, SLC7A11, PTTG1, CKLF, EIF1B, COPS3, C3, PSMD14, MT-ATP8, HNRNPA1L3, PUF60, MT3, DECR1, GYPB, CFH, UBE2D3, RPL12, DTYMK, GPR183, UBE2T, RPS18, PPP2R2B, CEBPZOS, CAT, NEK2, RSPH1, SLF1, PDGFRA, PRR13, GLUL, VRK1, BORCS7, RHOB, AQP1, MND1, SNRPB, NNAT, GYPA, PRDX1, KTN1, BCCIP, PSIP1, EEF1E1, ARPP19, ID2, SF3B6, CAVIN2, CENPE, CDC20, RPS2, HSPA5, UQCR10, TTR, SPINT2, PABPC1, VDAC3, SAMSN1, COL5A2, TPRKB, LPAR6, RPL7A, PPDPF, MS4A6A, TMEM231, UBE2L3, ESF1, SNRPD1, COX14, LAPTM5, LYVE1, COMMD3, POLR2J, CCDC167, TRA2B, ZBTB18, HBM, SLC6A13, ZFAND6, NDUFA12, CXCL14, MCFD2, ALDOA, GDI1, SLC6A1, ATP5F1B, CCL3, BPGM, LCP1, CIB1, RPL18A, CHCHD10, XPR1, DAD1, BTG2, NFE2L1, NDFIP1, ENPP2, PCNP, CAPS, NCOA4, TMEM107, PTP4A1, KCNK1, PIMREG, PTMA, KLF6, PRNP, PLBD1, SELENOT, LAMA4, CCT5, APOO, CMC2, ARL4C, HADHA, FTL, COL3A1, ASPM, VAMP8, OCIAD2, AHCYL1, SLC2A12, DCX, WFIKKN2, HOATZ, GLRX, RPL8, STOML2, LGALS1, FOXG1, CCT2, KIF11, DNALI1, LEPROT, FOS, C1QBP, CXCL12, SEC62, SPP1, C1QC, GALNT11, PDHB, U2SURP, ARPC3, RPL22, MAD2L1, HSPA9, DDX39A, TOMM7, MT-ND1, TMED4, HNRNPM, RBM3, ARF4, LAMP2, RPL13A, PPP1R42, SLC16A10, TPI1, POLR2K, ID3, SDHAF3, SAT1, ENAH, NOVA1, DPY30, MAGOHB, CLXN, HADHB, SSR4, ANXA4, EIF4G3, COX7B, MORF4L2, CEP15, ZWINT, SELENOH, SGCE, HNRNPK, GPX1, TMEM132C, TMEM258, AKAP12, COL9A1, AKAP14, H4C3, DCTN6, ECI2, SOSTDC1, MT-CYB, PTGDS, ENO2, SLC17A8, FN1, GPRC5B, S100A13, CD24, DYNLT5, RTF1, CPE, IFITM3, MAP1B, GPX7, LGALS3BP, OAZ1, H2AZ1, COL1A1, COX7A2L, ZNF706, PROM1, COL6A2, UQCRB
Column: mmc2.xlsx-Fetal_brain_5-gene

Genes (809): RHOB, COL1A1, SERF2, UXT, SH3BGRL3, SRSF5, TTR, CXCL12, MAP1LC3B, WSB1, COL5A2, RB1, UPF3A, OLFML3, NUCLEOLIN, SLC25A4, UBC, SOBP, HBG2, GLCE, UBB, CALM2, HES1, TUBA1C, PPA2, NELL2, EXOSC8, ENO1, ATP5MK, ICAM4, SPARC, CEP70, TCEAL9, SOX4, LPAR6, HMGB3, ANP32B, ATP1A2, MT-CO1, C1QC, MICOS10, ITGB2, CLNS1A, MT-ND4, CCT6A, CTSL, FCGRT, SPC25, RUFY3, C12orf75, TPMT, UBE2C, MAGED1, GNAI2, COX6A1, NAA38, GNG5, SNRPB, SLC40A1, RGS10, NASP, VIM, CD63, FXYD6, MZT1, AKAP12, RPL8, ITM2B, CSRP2, SPINT2, CD99, BUB3, CBX3, LSM8, ACTG1, EEF1D, CYP1B1, RPS2, NEUROD2, PSMD10, TRA2B, AP2M1, CIB1, PHPT1, CLIC1, SRSF1, RBMX, SERINC1, ANAPC16, RPL35, SOX2, FABP5, FN1, LARP7, KIF5B, CPXM1, CMC2, PTTG1, COX7B, HNRNPA2B1, RABEP1, RPLP0, HP1BP3, NRN1, LBR, SYMPK, OGN, HNRNPD, VSIG4, BIRC5, TPM1, SPP1, EIF1, QKI, DPYSL2, ATP5PB, FUS, SFPQ, CDC42, LAPTM4A, SGO2, RNASET2, SAT1, SGK1, IFITM3, MDH1, STMN4, GSN, KLF6, UBE2L6, CNIH4, RTN1, SNX18, COX6B1, AHNAK, TIMM13, RTRAF, RGS1, RNF5, NDFIP1, DAB2, PFN1, NUMA1, RPL3, CARHSP1, NICOL1, PEA15, MFSD1, DYNLT1, ARPC2, NPM1, NEUROD1, MAPT, APOC1, KPNA2, CTSA, DRAP1, UBE2T, PAX6, IRF2BP2, BSG, RPS27L, TRAPPC11, ARL4C, NDUFS5, SNRPC, LSM3, XPR1, ANKRD12, PDIA6, BTG3, COX17, RBM23, MMADHC, SNRPG, SOX21, PA2G4, CCT8, NSG1, MT-CYB, PTN, PBK, TAC1, MGP, CARD8, DYNLRB1, CXADR, RANBP1, PAFAH1B3, TMEM258, CCT5, MFAP4, CKAP2L, SMIM7, CALD1, CRMP1, KIF2C, AKT3, ZFP36L2, HBEGF, CCNB1, LRRC17, BUB1B, HERPUD1, TMPO, TSPAN13, RHEB, CLU, AURKA, ASCL1, ATP6V1F, CENPW, TREM2, SYT4, RPLP1, PLK1, RAN, TXN, C6orf89, POU3F3, BEX4, CCNB2, CKS1B, TMEM151B, VDAC2, CD53, HSP90B1, ILF2, SLF1, OCIAD2, LSM6, HNRNPM, C3, TPI1, PAFAH1B1, NUF2, MAGOH, ARID3A, APOLD1, STRAP, ARL5A, BEX1, HNRNPR, SNRPD1, COL4A2, LMO3, SELENOW, KIF22, C5orf15, FNBP1L, ACTL6A, MKNK1, MARCKSL1, RPA3, PLXDC2, FAM133B, PPIG, UQCRC2, HSPA5, DDAH2, LGMN, RPS7, CNBP, HPGDS, CENPN, WLS, ALDH9A1, RCN2, HNRNPH1, CLK1, FPGS, FBLN1, CKS2, PCLAF, RPS15, CPE, SLC6A1, CRYM, FRMD6, QPRT, ITM2C, TMEM50A, IGFBP4, NDC80, NRCAM, LAMA2, EGR1, TRMT112, FKBP10, TMBIM4, PPP2R2B, FTH1, PATL1, JPT1, FOS, UQCRFS1, OLA1, CCL3L3, FKBP2, STMN2, MCM7, ATP6V1G1, RAB2A, RPSA, B3GNT5, FOXG1, LDHB, NAGK, EIF3E, ZWINT, B9D1, GYPC, DEK, WASHC3, STIP1, FEZ1, HNRNPA1L3, MRPL13, LHX5, GAP43, SNRPN, CD24, ENTPD1, PSMB5, HSD17B11, RNASE1, NUSAP1, MSX1, BUB1, NDUFS7, LAMA4, ATAT1, LYVE1, COLEC12, MIEN1, CCL14, C19orf53, FDFT1, GPC6, RBP1, OTULINL, GET1, RPL41, CERS2, POLR2B, GJA1, SNRPD3, H2AX, TCF4, CTSB, JUNB, VAMP8, BRK1, DCX, TUBB, VAMP2, PIMREG, H2AZ2, CCNG2, PMP22, ID4, RPS6, DUT, YWHAG, CRABP1, CALU, CDK1, SOX11, CDKN3, RTN4, SLC25A51, AURKB, EHD4, SCG5, ZIC1, DCTN3, APCDD1, GSTA4, SCN3A, CD200, CCDC80, C1QB, TIMP1, SGO1, PCNP, GGH, ANP32E, IL6ST, CIAO2A, S100A4, BMP2K, CORO1A, TBCA, TPM4, TPP1, GSTP1, IDH1, CBX5, CHMP5, MDK, RAB1A, GINS2, KIDINS220, CTSC, H2AZ1, RAMP2, DNAJB11, IMMP1L, LRP1, SERPINH1, DYNC1I2, TMEM11, CYCS, COL3A1, HSPB1, DCN, FOXC1, CFL1, DPYSL3, TTK, MAF, PPIA, PRDX3, CX3CR1, CKB, COX8A, MYADM, ERH, LAPTM5, COX7A2, CCL4, GLO1, SELENOT, GNG3, SCG3, SVIL, ARF4, NUFIP2, CCPG1, CNTNAP2, OAZ2, PRKAR1A, CACYBP, SERPINB6, LMNB1, GNAS, SLC75A1, CD164, ABRACL, CD81, CALM1, TUSC3, SRI, YWHAB, TMSB4X, ATAD1, FBN2, TYROBP, CCL3, TBCB, ARHGEF7, DEPDC1B, RPAIN, PLTP, NID2, FCER1G, RHAG, ENO2, MAP3K13, TMEM100, ZEB2, IFT25, NEK2, NDUFC1, GNS, GAPDH, NREP, DDX5, PNRC2, CETN3, NTM, TROAP, DDX39A, ATOX1, RPL36, CDK4, HMGN1, GLIPR1, ARL4A, MT-ATP6, P4HB, KNSTRN, ATP6V0B, HNRNPH3, PTGES3, SRSF3, YWHAQ, TSC22D1, PPP1R17, RACGAP1, CELF2, ANAPC11, S100A6, BLCAP, PCNA, TPT1, ALOX5AP, COL5A1, BEX3, FRZB, VCAN, ARHGDIB, TCF7L2, GRN, GPM6A, HMGN2, TOP2A, ANXA2, BANF1, CSDE1, POLR2J, NUDCD2, ABHD13, TMSB10, NOP10, GDI1, S100A11, MT-ND2, PDCD4, MTCH2, SVBP, CDKN1B, NEUROD6, UCHL1, SCP2, SDCBP, KCTD12, LUM, FOXP1, TUBA1B, ELOB, BRI3, IFITM2, ELAVL4, SYT1, S100A13, UQCR11, IFNGR1, CAMTA1, COL4A1, MRPS21, PUM1, LSM4, SLC25A5, GPX4, BCL11A, PAIP2, ANP32A, PSMD7, CKAP5, CDCA8, KANK2, COL11A1, LGALS1, PTPN11, LAMB1, YWHAZ, TUBB2B, LSM5, MACROH2A1, DCLK1, TMUB2, OGFRL1, TUBB4B, ISLR, LDHA, TERF2IP, CEP15, SMC4, A2M, GLUL, TBR1, GNG2, HIGD1A, GPX1, FBN1, FTL, HNRNPA0, MYH9, NAP1L1, FOLR2, DYNLL1, HSPA1B, TUBB1, ZNF24, EPS15, DLGAP5, HSPD1, NINJ1, COMMD3, TIMP3, UBE2L3, HNRNPC, MARCKS, UBE2D3, NUCKS1, PTMS, H1-10, ANXA6, NDUFB2, CDCA3, KIFC1, EMX2, AKAP9, CCNA2, CAPG, RBM8A, RBFOX2, PRR11, FBXO5, TPX2, PSMD14, SSBP2, PDHA1, NDUFB11, PSRC1, GTF2H5, ITGB1BP1, DGUOK, NDUFA5, RAD21, AIF1, GPR183, SYNGR2, RAB13, MLLT11, NID1, DNAJB12, TUBB2A, MT-ND3, CFLAR, NNAT, ANXA5, PHIP, NCAM1, TMBIM1, TUBA1A, DNAJB6, CD59, ACP1, EEF2, HMGB2, KIF5C, ARMC1, MORF4L2, ELMO1, COMMD6, DUSP1, HSPE1, MAD2L1, WDR11, SELENOP, ANXA1, B2M, SELENOK, CBX1, NSG2, DTYMK, MASP1, SAPCD2, APOD, OST4, ESF1, PSMC3, CDC20, PRDX1, UCHL3, CCNI, FMC1, TMEM59, MT-CO3, ZFP36L1, PCSK1N, AP2S1, ZYG11B, TTC3, CHMP2B, GMDS, ASRGL1, PTGDS, ZFP36, H3-3B, ATP5MG, NUCB2, AKR7A2, ATP1B3, SEC11C, FABP7, CA2, GNB4, PSME1, MYL12A, AUTS2, RAB32, CNPY3, YWHAE, COL6A1, CRABP2, RTN3, ECI2, SLC7A11, FOSB, UBE2D2, ATXN10, ID2, TMBIM6, ETFB, NCBP2, CDH11, COL1A2, PLAC9, DNAJB1, EIF4G2, CYREN, CALM3, MT-ND1, ARL6IP5, LHX1, PPT1, DSTN, UBE2V2, TAGLN2, CCDC34, TMEM14A, CCND2, GPM6B, CLTA, SRSF2, HMGN3, CTSD, STMN1, CST3, BIN1, MKI67, PAPOLA, CMTM3, RHOA, NFIA, APP, IGFBP5, TXNDC12, P2RY12, PEBP1, S100A10, EIF4A2, CMBL, RAP1A, NDUFA12, PRC1, BASP1, GPX8, CKAP2, CNN3, SRSF7, UHRF2, SRGN, DCAF7, TMSB15A, MYL6, SEZ6L2, MAP2, DNAJC15, SEC62, ITM2A, AFDN, PRAF2, NFIB, HMGB1, PPP2R5C, CD36, SRSF10, CENPF, MZT2B, CREG1, GPR34, VDAC3, MEAF6, PAICS, BCL11B, DNAJA1, RNF149, ZNF428, SKA2, HTRA1, NDUFA2, ARPC1B, PKM, ARL6IP1, BTG2, DBI, NUDT3, BEX2, HSPA1A, MRPL51, TAGLN3, MAP1B, ZNF22, EMC7, HSP90AA1
Column: mmc2.xlsx-Fetal_brain_6-Unnamed_0

Genes (799): TRAPPC11, COL4A1, SPC25, DAB2, CRMP1, NCBP2, SYMPK, MAGOH, RGS1, GAPDH, SGO2, MIEN1, LYVE1, CDC42, PDHA1, RAD21, SNRPG, PDCD4, RPL36, MRPS21, PSMC3, CCL3, RBFOX2, RPS27L, ISLR, EIF4A2, GNG3, PMP22, ARL6IP1, RHOA, A2M, SELENOW, DNAJB1, GET1, H3-3B, SAT1, CBX1, COL3A1, SOX2, NEK2, GAP43, CTSL, MARCKS, EIF4G2, RAMP2, HMGN2, RBP1, NDUFC1, PSRC1, DDAH2, MLLT11, ZWINT, HMGN3, LAMA2, WLS, RABEP1, TUBA1A, PPP2R5C, SLC7A11, PAPOLA, ERH, DNAJC15, TYROBP, DCN, SRSF7, PTMS, ARPC2, NREP, TPT1, LAMB1, PAFAH1B3, COL6A1, SCG3, HPGDS, PAICS, TMEM59, SKA2, APOC1, NDUFB2, CSDE1, LRP1, SH3BGRL3, NOP10, QPRT, CCL4, TUBB2B, CLU, ARMC1, RAP1A, COX7A2, SNRPN, RHOB, TMEM151B, MYH9, PDIA6, UPF3A, BANF1, ZNF428, SDCBP, KCTD12, PSMB5, HSP90B1, MRPL13, AP2S1, UCHL1, SYT1, SRSF10, MDK, TTK, S100A6, HSP90AA1, COX6B1, HNRNPA2B1, ATAT1, CKAP2L, PPIG, ACTL6A, POLR2B, BCL11B, HSPA5, CLIC1, ZIC1, FUS, ENTPD1, MMADHC, PPP2R2B, GNS, TMEM11, ATP6V1G1, VSIG4, NID1, GPX4, OCIAD2, MACROH2A1, UBC, KIFC1, SELENOK, PRR11, LSM3, MT-ND1, LUM, TCEAL9, HNRNPR, SLF1, APP, FBN2, UQCRFS1, SPARC, DCLK1, CCPG1, NEUROD6, HMGN1, FEZ1, PUM1, TPM1, COX7B, CCNG2, RNASET2, TROAP, DNAJB6, SNRPD3, RPL8, UBE2D3, VCAN, CBX3, SRSF1, CARHSP1, TPP1, ARF4, NICOL1, CAPG, GNB4, DYNLT1, ATP6V0B, PCNA, MT-ATP6, SGO1, SLC75A1, RPS2, CCNB1, LSM5, NDUFS7, DCAF7, EGR1, AURKA, ZEB2, TAGLN3, CDH11, IDH1, SVIL, PKM, CALM2, IFITM2, KNSTRN, AKAP9, EPS15, COL1A1, WSB1, COL5A1, CORO1A, P2RY12, SLC6A1, CKS1B, RPS7, FBN1, KIDINS220, MT-CO3, UXT, BMP2K, UQCRC2, ZFP36L1, NDUFA5, CIB1, CTSC, RPLP1, COL5A2, FBXO5, BUB1B, CYREN, BIN1, TCF4, TMEM258, APOLD1, YWHAE, STIP1, SVBP, CNTNAP2, DYNC1I2, RAN, FTL, NUCKS1, HNRNPC, MICOS10, SERPINH1, SPINT2, HSPA1A, GNAS, PATL1, C12orf75, VAMP2, CALD1, NUCB2, SNRPD1, TIMP3, CDCA8, ELOB, CELF2, PFN1, GPC6, RBMX, BEX2, CALM3, GMDS, HERPUD1, LGALS1, UBE2L6, TPMT, PEBP1, NSG1, TBR1, DBI, POLR2J, COX8A, NSG2, SLC40A1, HSPE1, HNRNPH1, CPE, HBEGF, ANXA1, B3GNT5, CTSA, KIF5C, TREM2, RTN4, CTSD, MAP2, C1QB, TMPO, CEP70, DGUOK, ANXA5, GLCE, QKI, ETFB, RAB2A, FBLN1, NUDCD2, PSMD10, HSD17B11, RAB1A, DUSP1, CDKN3, OAZ2, KIF2C, PRDX3, UQCR11, SEC62, BTG3, TCF7L2, ARL4A, CCT5, LSM6, GNG2, EMC7, SRI, RGS10, SGK1, RB1, GPX8, LSM8, VIM, ATAD1, TAGLN2, LDHA, SELENOT, DPYSL2, C19orf53, ATP1B3, TBCB, TPM4, S100A13, UBE2V2, COL11A1, FCER1G, AKAP12, MT-ND4, PSMD7, NINJ1, GLIPR1, HMGB3, OGFRL1, NDUFB11, ATP5MG, PRDX1, FRZB, VDAC3, OST4, C1QC, PTTG1, CARD8, AHNAK, CCT8, ESF1, COMMD3, FXYD6, TBCA, MYL6, H2AX, RUFY3, CEP15, IRF2BP2, CFL1, LSM4, ASRGL1, SCN3A, LDHB, LAMA4, RTRAF, STMN2, POU3F3, ASCL1, AP2M1, GYPC, BLCAP, S100A4, EEF1D, BSG, DSTN, RANBP1, DDX39A, FOLR2, SAPCD2, RPSA, PRC1, ELMO1, NAGK, ENO2, NFIA, RPS6, ANKRD12, SOX11, SMC4, PLK1, DYNLL1, S100A11, MAP3K13, SNX18, GNAI2, COMMD6, FABP7, MAPT, CIAO2A, EHD4, MAD2L1, MCM7, EIF3E, FNBP1L, MDH1, TERF2IP, BUB3, SRSF5, PAIP2, SEC11C, OLA1, BIRC5, BEX3, DNAJA1, ECI2, TRMT112, VDAC2, ZFP36, FRMD6, TUBA1B, EIF1, CXCL12, TUSC3, CALM1, AURKB, NPM1, GINS2, CKS2, CD63, CD200, C5orf15, TIMP1, CMC2, OLFML3, RTN3, GPM6A, CDKN1B, ALDH9A1, UCHL3, CCT6A, SERINC1, NDUFA2, ID4, DUT, DCX, CRABP1, SRGN, DDX5, TSPAN13, NDUFA12, CHMP5, COL4A2, ANP32A, SPP1, TMEM50A, GNG5, GRN, NNAT, EXOSC8, MARCKSL1, PCNP, ITGB2, CDK1, CREG1, FOS, TMEM100, MAF, TAC1, COX6A1, RTN1, NAA38, TRA2B, NUFIP2, RPA3, CLK1, IGFBP4, NUCLEOLIN, RPS15, ITGB1BP1, CA2, MKI67, MAGED1, NID2, MYL12A, CCDC34, CETN3, SYT4, NDC80, SERPINB6, LRRC17, ABRACL, BRI3, CD99, LAPTM4A, CD59, PTGDS, FABP5, NFIB, GSN, FDFT1, SELENOP, CENPN, GPR34, SCP2, MT-CYB, CNBP, GLUL, SMIM7, CD36, GPR183, ATP1A2, RAB32, NEUROD1, FPGS, MZT2B, PRKAR1A, NRN1, LAPTM5, LBR, BUB1, GGH, DPYSL3, TTC3, HMGB1, PPIA, HSPB1, NTM, CMTM3, RPL3, RBM8A, H1-10, ITM2C, COL1A2, ZNF24, CNN3, TXNDC12, NAP1L1, CLNS1A, GPM6B, ITM2A, PAFAH1B1, CHMP2B, ARHGDIB, KANK2, ACP1, FOXG1, CNPY3, AKR7A2, RNASE1, TMSB15A, CCNA2, MAP1B, ZFP36L2, MT-CO1, SNRPC, HTRA1, SEZ6L2, DLGAP5, ARHGEF7, RPAIN, NRCAM, PHPT1, GDI1, DYNLRB1, GPX1, C3, MFAP4, CRABP2, FMC1, NDFIP1, TMSB10, JPT1, AKT3, PSMD14, KIF5B, ATOX1, BCL11A, CXADR, CCL3L3, ANAPC11, NDUFS5, HNRNPM, HNRNPA1L3, PPT1, HSPD1, MORF4L2, RACGAP1, PPA2, GSTP1, CKAP2, TOP2A, CYP1B1, FTH1, PBK, H2AZ2, ATXN10, BEX4, SLC25A5, TSC22D1, PLXDC2, PNRC2, MEAF6, PCLAF, MAP1LC3B, HNRNPD, SERF2, LPAR6, IGFBP5, MASP1, CCNI, SOX4, ARPC1B, TMEM14A, LHX1, STMN4, UBE2L3, XPR1, LMO3, UHRF2, FOSB, LGMN, ARL6IP5, TUBB2A, NUF2, DEPDC1B, SRSF2, GLO1, ZYG11B, CACYBP, PAX6, RCN2, AUTS2, PHIP, TMSB4X, ABHD13, P4HB, UBE2D2, APCDD1, AFDN, ENO1, DEK, LARP7, DTYMK, JUNB, IFITM3, CPXM1, PTN, MSX1, WASHC3, MGP, ILF2, GTF2H5, PLTP, MT-ND2, COLEC12, PCSK1N, TMUB2, RPL41, GSTA4, VAMP8, KIF22, YWHAG, PPP1R17, IFNGR1, CNIH4, SNRPB, MFSD1, SSBP2, STMN1, CD81, MZT1, ZNF22, UBE2C, AIF1, CDK4, YWHAQ, SRSF3, HNRNPA0, TTR, ATP5PB, KLF6, NEUROD2, IMMP1L, HSPA1B, ANP32E, SYNGR2, B2M, TUBB4B, NUMA1, CST3, CAMTA1, HP1BP3, CERS2, CX3CR1, UBB, TPX2, ACTG1, RPL35, TPI1, BASP1, FOXP1, PIMREG, ALOX5AP, CSRP2, RNF149, UBE2T, ANXA2, ID2, BRK1, EEF2, SFPQ, ARL4C, RBM23, CTSB, PTGES3, HES1, ATP6V1F, CKAP5, PTPN11, CALU, FAM133B, TUBA1C, TMBIM1, RHEB, OTULINL, DCTN3, HNRNPH3, PSME1, RNF5, EMX2, FKBP2, COX17, ANAPC16, CD164, PRAF2, MKNK1, KPNA2, SLC25A4, GJA1, HMGB2, SCG5, IL6ST, MRPL51, CENPW, TMBIM6, B9D1, NCAM1, TUBB, CCND2, PEA15, ARL5A, ANXA6, CMBL, CBX5, NASP, PLAC9, ATP5MK, C6orf89, ARID3A, BEX1, FKBP10, APOD, STRAP, NELL2, ANP32B, RAB13, CRYM, MYADM, TIMM13, CDC20, TXN, LHX5, YWHAB, BTG2, CD24, CENPF, MTCH2, PA2G4, SOBP, CDCA3, FOXC1, HBG2, NUDT3, TMBIM4, CYCS, CCNB2, OGN, H2AZ1, NUSAP1, CD53, RPLP0, FN1, ITM2B, MT-ND3, CKB, HIGD1A, DRAP1, FCGRT, CFLAR, S100A10, LMNB1, CCDC80, YWHAZ, ELAVL4, CLTA
Column: mmc2.xlsx-Fetal_brain_6-gene

Genes (492): RLIM, AMMECR1, EGFL6, SAT1, GABRA3, MAGEH1, SYP, ARHGEF6, TCEANC, NAP1L2, IGBP1, MAGED1, EFNB1, IGSF1, GABRE, SLC25A5, ARMCX4, NAP1L3, FGF13, THOC2, YIPF6, RAB33A, SHROOM2, MAGED2, CDKL5, ACSL4, SLC9A6, PRPS2, GPR173, CITED1, MORF4L2, ERCC6L, HPRT1, DDX3X, HTR2C, RAB9A, VSIG1, CDK16, MID1IP1, OGT, LAGE3, IL1RAPL2, GEMIN8, GPRASP1, EMD, CD99, BCAP31, RBM41, RPL36A, DLG3, IRAK1, KDM5C, ABCD1, SCML1, PQBP1, FOXO4, RTL5, TBL1X, SHROOM4, CMC4, ATP7A, MED14, EOLA2, GPR82, PRRG3, TAF9B, LDOC1, SLC9A7, TMSB4X, NALF2, WNK3, USP11, EIF1AX, GNL3L, UBQLN2, STEEP1, RBBP7, DUSP9, MXRA5, BCORL1, RNF113A, GDPD2, MAGIX, BGN, OCRL, GDI1, REPS2, MCTS1, NDUFA1, KIF4A, TXLNG, PUDP, PCDH11X, SUV39H1, ZXDB, DNASE1L1, TMEM35A, EDA, PCDH19, SOWAHD, DYNLT3, RRAGB, CHIC1, PGRMC1, TCEAL5, PHF6, SH3BGRL, ALG13, PDZD4, SLC38A5, LAS1L, SPIN4, FAM3A, AMOT, TCEAL1, WAS, TCEAL4, BEX2, IDH3G, NLGN4X, HAUS7, RAB9B, TFE3, ATG4A, ASMT, TCEAL9, SYAP1, SLC16A2, USP9X, ZC4H2, IQSEC2, SLC25A53, MID1, FAM133A, HNRNPH2, CXorf38, EOLA1, STK26, PLP1, KRABD4, UPRT, DCX, TRO, RGN, HDAC6, TRMT2B, MOSPD1, RBMX, RENBP, NSDHL, ACOT9, MAP7D2, G6PD, GPM6B, SNX12, RPS4X, TIMP1, TIMM8A, ZCCHC18, UBA1, SH3KBP1, FLNA, IDS, CENPI, TCEAL3, PRAF2, PNMA6A, ZDHHC15, BEX5, CETN2, NDUFB11, UBL4A, PNMA3, HCFC1, PTCHD1, SPRY3, TMEM185A, ATP6AP1, DMD, VMA21, ZNF275, WDR44, POU3F4, IL13RA1, TBC1D25, PDHA1, UTP14A, NKRF, HTATSF1, PLXNA3, SLC25A6, RTL8C, MAGEE1, NKAP, CHST7, ARMCX1, ZRSR2, AP1S2, USP51, TRAPPC2, VAMP7, MTMR8, ELK1, ZNF75D, PLS3, HDX, GPRASP2, TIMM17B, TMLHE, MED12, RNF128, UXT, MMGT1, MBTPS2, TSPAN6, APOOL, GLA, HDAC8, PIM2, IKBKG, TCEAL2, ATP6AP2, ARSD, TSR2, SMIM10L2A, NBDY, CHRDL1, NLGN3, SPIN3, FUNDC2, PHF8, ZDHHC9, ZNF280C, ARAF, PRDX4, RPA4, MAOB, ARMCX2, FANCB, ITM2A, F8, HEPH, ARHGEF9, NXT2, GYG2, PSMD10, PHKA2, ZBED1, PLP2, TMEM47, AKAP17A, SSR4, GPRASP3, FGD1, PAGE4, KLHL4, ZIC3, VCX3B, SOX3, STS, MAP7D3, UBE2A, PIR, ADGRG2, ZNF674, UPF3B, PPP1R3F, ARSL, GABRQ, SCML2, WWC3, RAI2, CUL4B, ANOS1, CACNA1F, GPC3, MOSPD2, TBC1D8B, MAGT1, ZNF182, ENOX2, PIN4, SMARCA1, TSPYL2, ARHGAP4, SLITRK4, AIFM1, CFP, BRCC3, ZMAT1, KANTR, CLTRN, PORCN, BEX4, SPIN2A, DCAF12L1, TNMD, TMEM164, SPIN2B, AMER1, SLC7A3, ARMCX5, CCDC22, SLC6A8, CAPN6, ZMYM3, MPP1, FAM199X, AKAP14, TMSB15A, CENPVL3, OTUD5, ARMCX3, KLF8, AFF2, IRS4, ATRX, BCLAF3, OFD1, FAM50A, PRICKLE3, TCEAL8, HMGN5, MTMR1, CA5B, FTSJ1, WDR13, TSC22D3, KLHL13, STAG2, DOCK11, RPL10, PBDC1, RTL8B, CDX4, TCEAL6, LRCH2, RIBC1, PRPS1, HCCS, KCND1, BEX3, MTM1, RPS6KA6, NHSL2, XIAP, GRIPAP1, PHKA1, DACH2, HS6ST2, ZNF711, STARD8, PDK3, GK, SRPX, EFHC2, KDM6A, GSPT2, POLA1, DKC1, CCNQ, PCSK1N, FUNDC1, RPS6KA3, ARMCX6, OPHN1, BCOR, ZBTB33, EBP, VCX3A, EIF2S3, APEX2, PDZD11, ZFX, COL4A6, TMEM187, APOO, GTPBP6, MAOA, PIGA, TAF1, PLCXD1, SLC25A14, WDR45, ITGB1BP2, AR, COX7B, NHS, PCYT1B, RTL8A, YY2, DCAF12L2, PAK3, MBNL3, TCEAL7, FHL1, MECP2, CCDC120, PNPLA4, SMIM10, SMS, USP27X, NUDT10, PNCK, NUP62CL, ASB9, VBP1, KLHL34, ASMTL, MSN, CNKSR2, CLCN5, VCF2, LHFPL1, KLHL15, TBX22, PGK1, JADE3, F8A1, NRK, SLC25A43, CHM, CSTF2, XG, NUDT11, NONO, PABIR2, CASK, ATP11C, KCNE5, INTS6L, PABIR3, GCNA, ZNF41, RAP2C, CLCN4, ABCB7, COL4A5, DGKK, ZNF185, CTPS2, FAAH2, RBM3, C1GALT1C1, PRKX, NAA10, RP2, GRPR, BRWD3, HMGB3, CSF2RA, L1CAM, MORC4, BEX1, PRRG1, DHRSX, MAGEA4, MSL3, SATL1, RAB39B, LPAR4, RPGR, FMR1, RPL39, FAM120C, HSD17B10, CD99L2, LAMP2, TAB3, EDA2R, TSPAN7, SYN1, SLC35A2, SMIM10L2B, PABPC5, DIAPH2, HUWE1, PPP2R3B, RBM10, TMSB15B, SLC10A3, SMC1A, GPR143, GPC4, ZNF81, PJA1, IL3RA, GRIA3, GPKOW, ZNF449, CCDC160, RBMX2
Column: mmc4.xlsx-EDOM-X-linked_genes
Caption: is listed in the key resources table. The related statistical data is provided in **Table S3**  Table S3. Statistical data in scRNA-seq, related to Figures 1, 3, S2, and S5

Paper: PMC9795333 (part 2 of 6)
